Source: Rummagene, which extracts columns of genes from supplementary tables. Genes are given as human symbols even where the study used another organism, and not in the table's order.

Genes (40): AKT1, ATF4, BAK1, BAX, BCL2L1, CASP3, CEBPA, CEBPD, CEBPG, CISH, CTNNA1, CTNNA2, E2F1, FOXO3, IGFBP5, IL11, IL6, IL6ST, IRF1, JAK1, JAK2, LEF1, LIF, LIFR, MMP2, MMP3, MMP9, MYC, OSM, OSMR, PTEN, PTK2, RAF1, SFRP4, SOCS3, STAT3, STAT5A, STAT5B, TIMP3, TP53
Column: 1297-9686-46-29.nxml--Gene
Caption: involved in prolactin signalling, and 40 genes involved in involution (Tables 1, 2 and **3**)  Proportion of significant SNPs for genes in the involution pathway and number of SNPs significantly (P < 0.05) associated with each traitAKT1ATF4BAK1BAXBCL2L1CASP3CEBPACEBPDCEBPGCISHCTNNA1CTNNA2E2F1FOXO3IGFBP5IL11IL6IL6STIRF1JAK1JAK2LEF1LIFLIFRMMP2MMP3MMP9MYCOSMOSMRTP53PTENPTK2RAF1SFRP4SOCS3STAT3STAT5ASTAT5BTIMP3N = 40

Genes (66): ADAM17, AKT1, AREG, ATF4, BAK1, BAX, BCL2L1, BMP4, BMPR1A, CASP3, CCND1, CEBPA, CISH, CSN1S1, CSN2, DGAT1, DKK1, E2F1, EDAR, EGF, EGFR, ELF5, ERBB4, ESR1, FGFR1, FOXO3, GAL, GATA3, GH1, GHR, GLI1, HNF4A, IARS1, IGF1, IGF1R, IGFBP5, IL6ST, IRF1, LEF1, LIF, LIFR, MFGE8, MYC, NR3C1, NTN1, OSM, OSMR, PCBD1, PGR, PRL, PRLR, PTEN, PTH, PTH1R, PTHLH, PTK2, RAF1, RELN, SFRP4, SIRPA, SLIT2, SOAT1, TIMP3, TNFRSF11A, TNFSF11, TP53
Column: 1297-9686-46-29-S8.docx-0-Gene
Caption: The 64 genes identified in the mammary development pathway included 396**8**  Additional file 8: Table S3Gene abbreviations. Gene families are represented in bold  Click here for file

Paper: PMC4036308
